Paper: PMC5872578
Source: Rummagene, which extracts columns of genes from supplementary tables. Genes are given as human symbols even where the study used another organism, and not in the table's order.

Column: 12974_2018_Article_1133.nxml--Gene
Caption: RNA from the tissues following the manufacturer’s instructions. Briefly, tissues were placed in a **1**  Primer sequences for RT-qPCRGAPDHACTBIL-1βIba1CD11bCD68IRF5IRF7CCL3
Genes (6): ACTB, CCL3, CD68, GAPDH, IRF5, IRF7
